Gene lists read by software from the paper's tables and supplementary files (Rummagene). Names were converted to human gene symbols, whatever the organism studied; row order is not kept.

Genes (52): AGT FGA AZGP1 MBL2 COL3A1 PRDX2 C4A LDHB BTD SERPINA1 RNASE4 IGFBP2 GNPTG HBB KNG1 JCHAIN FETUB APOA4 ITIH3 CD14 SCN2A FGG AHSG ADIPOQ PLTP MT-ATP6 C4BPA ALDOB HP FGL1 IDH1 C3 FGB SPAM1 APOC2 ATP1A3 PYGL A2M CD5L IGL PIGR APOF SAA4 F11 RBP4 GC PKM CTSS F12 PON1 GPX3 HRG
Column: 41598_2019_Article_49785.nxml--ABBREVIATION
Caption: of the average difference of multiples was used to screen differential proteins. In Table **3**  Differentially expressed proteins between the two groups of cowsHPSCGB1DCGN1FGBFGAFGGSAAIGJC3BTDPIGRPKM2HBAGPX3PEIAPOFC4BPAPRDX2ATP6ATP1A3C4IGLF11FGL1GNPTGCD5LSAA4COL3A1AZGP1ADIPOQF12ITIH3APOA4PON1GLYCAM1RBP4ALDOBSERPINA1RNASE4CD14IDH1SPMIGFBP2LDHBAGTAHSGAPOC2A2MKNG1HRGC4bBPACTSSBoLAFETUBPLTPMBLPYGLHBBSPAM1GCLW012

Paper: PMC6757064
